Source: Rummagene, which extracts columns of genes from supplementary tables. Genes are given as human symbols even where the study used another organism, and not in the table's order.

Genes (99): AFF4 BATF BCL3 BCL6 BCOR BMAL1 BRD3 CDK7 CDK8 CDK9 CEBPD CHD8 CNOT3 CREBBP CTCFL DAXX DPEP3 DRAP1 EED ELF3 EOMES ERG FLI1 FOXO1 GRHL2 GTF2I HIF1A HLF HMBOX1 ING3 IRF8 JARID2 JMJD1C KDM2B KDM4B KDM6B KLF11 KLF5 KMT2A KMT2C KMT2D LMNA LMNB1 LMO2 MBD4 MEF2A MEF2B MIER2 MYH11 MYOD1 NFIC NFKB1 NFKB2 NFYB NFYC NIPBL NKX2-1 NR1H3 PBX1 PGR PIAS1 PMEPA1 PML POU2F2 PPARG PSIP1 RAG2 RBPJ RCOR2 RELB RUNX1T1 RUNX3 SIX2 SMAD3 SMC1A SNAI2 SPIB STAT4 STAT5A STAT5B SUMO2 TAF3 TCF3 TEAD1 TFAP2A TFAP2C TFE3 TOP1 TP53BP1 TP63 VDR WRNIP1 YAP1 ZMYND8 ZNF197 ZNF511 ZNF750 ZNF766 ZNF83
Column: Table_3.XLS-Supp_Table_4_RegulatorTail-Regulator
Caption: closely resemble those triggered by an agonist of the STING pathway relative to another IRF**3**  Click here for additional data file

Paper: PMC7360819
